Paper: PMC10742386 (part 1 of 2)
Gene lists read by software from the paper's tables and supplementary files (Rummagene). Names were converted to human gene symbols, whatever the organism studied; row order is not kept.

Column: pnas.2311372120.sd01.xlsx-TFs_count_data-Gene; pnas.2311372120.sd02.xlsx-TFs_EVT-id; pnas.2311372120.sd02.xlsx-TFs_ST-id
Caption: Dataset S01 (XLSX)  Click here for additional data file
Genes (458): ZXDC, RXRA, OSR2, FOXK2, BNC1, KLF2, CEBPZ, STAT5B, BHLHE41, ZNF518A, ZNF585A, SNAI1, KLF16, E2F8, TCF20, TCF7L1, HMG20B, TFEB, NME2, PPARD, CDC5L, SNAPC2, STAT3, MLX, NFYB, GTF2B, IRF3, CGGBP1, ZNF672, DLX6, SRCAP, TRAFD1, ZNF721, HEY1, FBXL19, ZNF143, ZNF789, ATF6, BPTF, ZNF581, HSF2, ZNF267, USF2, MBD6, ZNF90, ETV5, IRF9, EEA1, TGIF1, TP63, ZFP42, MEF2D, SP2, SOX9, ZNF823, ZNF513, STAT6, ELK1, GTF3A, PRMT3, FOXI3, HES1, ZNF512B, ZNF24, GTF2I, NR1H3, BACH1, KDM5B, TFE3, PBX2, CENPB, MBNL2, ZNF277, ZNF302, CEBPG, GCM1, ZNF655, ATF2, ZNF589, CREB1, ZBTB7C, FOXO4, ZNF410, ZNF770, ZNF32, PRDM4, ZNF598, PA2G4, USF1, FOXJ2, TCF3, ZNF436, LMX1B, PREB, TFDP1, DRAP1, NFATC3, FLYWCH1, ZNF600, UBP1, ZBTB5, MAFK, TFAP2C, ZNF609, ZBTB10, YBX3, KCMF1, TBP, CREBL2, DLX4, SALL4, NFKB2, IRF7, ZFAT, TEAD3, ZNF117, ELF2, FOSL2, ZNF22, YBX1, PLSCR1, NFE2L2, NFIL3, ZNF384, ZBED5, MBD1, AEBP2, SAFB2, DLX5, KLF3, TET2, ZNF326, HAND1, MSX2, TSC22D1, SKI, E2F5, ZFX, ZNF217, DLX3, ZNF395, TET3, GABPA, AHCTF1, NR4A3, AKAP8L, JUN, ZFTA, ZNF114, ZNF511, FOXO6, ZFP57, POGK, REPIN1, AHR, ATMIN, ZNF761, ASCL2, ZKSCAN1, ZNF432, ZBTB38, TOPORS, RUNX1, ZBTB35, KMT2B, ZNF799, ZBTB4, DNMT1, NKRF, MAX, ZNF385A, ESRRA, STAT5A, PRDM2, IRF1, DNTTIP1, ASH1L, ZBTB44, GLYR1, FOXN3, ZNF83, L3MBTL3, CXXC5, ZSCAN18, ELF5, THAP11, ZBED6, ETS2, MYC, STAT2, ZNF697, IRX2, ZBTB7B, ZNF544, SRF, CENPT, ATF3, GLMP, SREBF1, ZNF433, NFKB1, PPARG, NFYA, PIN1, ZBTB2, ZNF468, ETV3, NFAT5, VEZF1, SLC2A4RG, NR4A2, MBD3, ZNF750, SPEN, ZNF266, ZNF439, CEBPB, SGSM2, CREB3L2, CSRNP1, GLI3, SIX5, ZNF700, HMG20A, OVOL2, FOSL1, PHF20, YY1, THRB, MAFF, CSRNP2, NR2F2, RXRB, THAP4, ARID3A, NFE2L3, E2F3, TFAP2A, ZSCAN21, ZNF146, STAT1, NR1H2, E2F1, NCOA3, MYCL, TFCP2L1, ADNP, ATF1, SP1, MTERF4, RREB1, ZNF496, ZNF362, ZNF91, HES2, ZNF367, CENPA, RELA, THAP7, GATA3, FOXJ3, AHDC1, THYN1, CXXC1, ATF4, CTCF, CAMTA2, AKAP8, NR3C1, KLF10, ZBTB11, SOX13, HMGN3, ZNF692, GRHL2, ZBTB33, OVOL1, ZNF76, ZNF317, ZNF428, KLF13, ZNF281, RFX5, FOXO3, ARID5B, DOT1L, IRF2, SP100, FOXN2, ZNF580, ERF, TFCP2, ZNF644, GRHL3, ADNP2, ESRRG, BBX, KAT7, JUND, LIN28B, MAZ, ARNT, TIGD2, ZZZ3, MBD2, SP3, FOXM1, ZNF263, NCOA2, TERF1, E2F4, ZNF165, ZNF664, MYCN, EGR1, ATF5, TEAD1, ZNF567, HMGA1, ZNF331, ANKZF1, ARID3B, SCMH1, MTERF3, MSANTD3, HSF1, MAFG, ZNF292, NCOA1, ZNF850, ELF3, KLF4, TCF7L2, CC2D1A, NR6A1, FOS, MYBL2, PCGF2, TWIST1, KLF5, XBP1, KLF8, ZNF160, ZNF195, BHLHE40, EPAS1, LIN28A, E4F1, ZNF841, HIC2, NR4A1, CEBPA, EGR3, NR2F6, ZNF354A, ZNF787, CIC, CREBZF, ZGPAT, GRHL1, GATA2, ZFP64, CREB3, TBX3, TBPL1, ZNF595, CEBPD, MXD1, ATF7, ZBED1, REXO4, CUX1, ELF4, ZBTB1, SP110, MXD4, ZNF33A, E2F6, TFDP2, ZNF320, ZNF440, FOSB, PEG3, NFX1, ZNF282, ZNF3, HMGA2, TEAD2, ZFP91, ZNF394, TCF12, HIF1A, ZNF687, MBD4, JUNB, ELF1, SP6, AKNA, DDIT3, TMF1, IRF6, SP140L, SON, ZNF335, CHCHD3, ETV4, TBX2, SOX15, ZNF69, ZNF703, TEAD4, SKIL, ISL1, REST, NPAS2, ZNF28, KDM2A, NR1D2, GPBP1, DMTF1, RBCK1, TP53, ATF6B, GPBP1L1, ZNF552, GATAD2A, TRERF1, ZBTB40, RBPJ, PBX1, ZNF768, CREM, SNAPC5, BMAL1, BAZ2A, SAFB, NR2C1, CHAMP1, SOHLH2, SOX4, CAMTA1, CREB3L1, SMAD5, ZNF7, EGR2, NFYC, ZNF706, KLF6, HBP1, SREBF2, ZNF93, ZNF207, ZNF486, ZNF354B, ZNF451, SETDB1, NFE2L1, ZNF507

Column: pnas.2311372120.sd01.xlsx-Mouse_placenta_count_data-Gene
Caption: Dataset S01 (XLSX)  Click here for additional data file
Genes (415): DLC1, THBD, MED24, STAG1, TIMMDC1, COPS2, MFN2, ATAD3A, TMED2, MAP2K1, MLLT10, MAF, SMAD1, DDX3X, WDFY3, GJB3, DYTN, PAX6, NOA1, GAB3, IGF2BP1, NUMB, TXNRD1, NADK2, MYO18A, DSP, PEG10, DDX42, RSPO3, DPH3, SOCS3, LEPR, GABRA6, PKD2, IGF2R, GJB5, SFMBT2, DHX35, MEOX2, SSR1, OR10G2, RAPGEF2, TGFBR3, PTBP1, LDOC1, MTOR, ADCY9, SIX1, EPCAM, RTL1, UGGT1, NF2, GHR, POLD1, HGF, RGL1, TLE3, KLB, CIRSR, SLC7A7, SCRIB, ITGB1, GNPNAT1, CHUK, BRAF, IL5, NRK, ITGAV, GGNBP2, NSDHL, SENP2, FGFR1OP2, CHRND, PTK2, CDY1B, BLOC1S2, PDZRN3, SYDE1, UBR4, ENG, ATR, SAV1, RTEL1, FGG, PDCD7, ADAMTS6, SPINK13, KRTAP12-1, SNX13, SMAD2, CAMSAP3, CHTOP, SLC8A1, STK11, NRBP1, ELAVL1, PGF, PMM2, DNAJC8, PAK4, VPS4B, DNAJB6, ADAMTS1, HSP90AB1, LLGL2, CITED1, ITGB7, CXADR, ZWILCH, CRKL, SLC20A1, RB1CC1, MYH9, SS18, PON3, ZPR1, ADAM17, LIFR, SOX2, EOMES, DUSP9, PORCN, PIGF, CRLS1, TPH2, ESX1, GRB10, ENPP2, PARVA, BIRC6, KDR, FHOD3, CAPN2, IGF2, LIPI, ASB4, TAL1, HS6ST1, CDK12, EPO, ITGB3, BAP1, CDK7, RPGRIP1L, DLL4, BCAS3, GPC3, HCST, PGAP2, CAND1, ARHGAP28, C3, KRT26, FN1, SLC34A2, MDFI, BIRC5, DHCR7, SLC52A3, TLN1, SLK, COMMD1, APELA, GTPBP3, AFF4, KRTAP13-2, SUFU, PRDM1, GRB2, PTP4A2, MORN5, ZNF568, CALCRL, SULT1C3, EMG1, MTHFD2, FBXW8, PKD1, ZFP36L1, L3MBTL2, IL10, BCL9L, MAPK14, KRT8, VEGFA, SMAD4, TJP1, LAMA5, ERN1, RANBP1, MAB21L2, NEK9, PHLDA2, RAD23B, CDKN1C, ETV2, MPI, AMOT, PBRM1, DDX11, TRAF2, FBXO5, TYROBP, HNRNPCL2, ATP11A, RANGAP1, MAPK1, HEMK2, ANAPC15, DLK1, ARHGEF7, CCNC, RAB21, ABCB7, DPM1, WNT6, FBXL5, GAB1, RB1, CCDC25, COL27A1, WASF2, GNE, DNMT3L, DAP3, NOTCH2, MEST, AGO2, EBF2, SLC38A4, FAF2, RGCC, CR1L, DHX9, HOXA13, CHM, ITGA4, FBXL12, SMCHD1, STIM1, RICTOR, PIGL, AKT1, S100A16, SPINT1, ITGB8, HSD17B2, PGP, UBE2L3, FRS2, CDH1, NMNAT2, FGFR2, FGFRL1, SLC12A5, TAF10, NUBPL, NHLRC2, RAF1, CDX2, LAMA1, EPOR, BBS1, ROCK2, EIF3H, TRUB2, PUS7, SLIT2, AURKB, DHODH, PAXIP1, LONP1, PALB2, ADAR, PSPH, MAPK7, WNK1, GPATCH1, CCDC134, PLK2, CRB2, DNM1L, ADA, USP17L11, CT45A7, DENND4C, ERG, TTPA, TRIP12, ABCA1, PTH1R, TGFBR1, VPS33B, VANGL2, ATRX, MED16, PDGFB, WNT2, HUS1, LPAR3, COLGALT1, WRAP53, GJB2, ADAMTS3, LCE1A, WBP11, NCOR2, NOTCH1, NODAL, BMP5, SETD2, FEN1, DENR, SQLE, CFAP95, PDGFRA, RECQL4, CNOT4, COX7C, MECR, CDH5, PCGF6, MYH10, SUCLA2, KDM6A, SMG1, CUL4B, MGA, SETD5, JUP, TRRAP, VPS53, PPP1R8, FAH, GJC1, TBX20, RPTOR, FRYL, ARAP3, EGLN1, PTEN, PIEZO1, PITRM1, BPY2, NLRP8, CBS, MLST8, MOGAT2, CACNA1S, SMG9, TMCC2, MAP3K3, NDUFB8, RPL38, PNPLA6, ARID1A, ESRRB, PLAC1, NCOA6, ALKBH1, SENP1, GNPTAB, DNMT3B, COMMD10, OLA1, ADM, TGDS, MECP2, MED1, MET, SPZ1, SSR3, CCDC27, LOX, HMOX1, MECOM, PDGFRB, DDX39A, EXOC3L2, CCDC8, TLK2, CFAP53, GOLGA6L1, MED23, HMGCL, FOXD3, CSF2, CELF1, CCM2, SDC4, FUBP1, TTC1, COX6A2, EHMT2, CSNK2B, FOCAD, EGFR, LY6E, CUL3, DAXX, POU2F1, FZR1, BRCA1, INF2, SSR2, FZD5, COMT, VHL, UTF1, SSB, BAIAP2, CSDE1, NPM1, ROR2, CUL7

Column: pnas.2311372120.sd03.xlsx-Growth_promoting-Gene_Symbol
Caption: Dataset S03 (XLSX)  Click here for additional data file
Genes (96): COX7C, TFAP2C, HEMK2, GATAD2A, GTF2I, STK11, MYC, USF2, CUL3, THRB, ABCB7, KLF6, ZBTB1, DNMT1, CENPA, NSDHL, ZFP36L1, PDCD7, SETDB1, SQLE, PREB, SP2, CIRSR, GRHL2, TEAD1, NPM1, HMGA1, VHL, MYH9, GATA2, TRRAP, ARID3A, YY1, DNAJC8, SON, GTF3A, EHMT2, DNM1L, BRCA1, THAP11, FOXM1, GRB2, KDM2A, ZBTB35, TEAD4, SRF, CTCF, E2F4, DHODH, JUND, MTERF4, DHX9, RTEL1, TBP, RANGAP1, CEBPZ, EGFR, NHLRC2, ATMIN, POLD1, ATF4, CDC5L, AHCTF1, TTC1, JUN, AURKB, HIC2, SMG1, E4F1, MTOR, MPI, MFN2, KCMF1, CRKL, TFDP1, ZPR1, WRAP53, CENPT, SREBF2, HUS1, RPL38, KLF16, ZFP91, EMG1, TRUB2, DRAP1, FEN1, KAT7, MYBL2, TLN1, MECR, PPP1R8, PGP, TRAF2, TIMMDC1, FOSL1

Column: pnas.2311372120.sd03.xlsx-Growth_restricting-Gene_Symbol
Caption: Dataset S03 (XLSX)  Click here for additional data file
Genes (5): GRB10, CDKN1C, SOX4, FZR1, NF2

Column: pnas.2311372120.sd05.xlsx-DLX3_EVT-Gene_Symbol
Caption: Dataset S05 (XLSX)  Click here for additional data file
Genes (745): CYCS, SQLE, AFF1, KCNH5, OXA1L, NIBAN1, NRIP1, NCALD, PIWIL3, DDX31, ITGA2, HEG1, ZBTB18, SPCS3, TFPI2, AXIN2, SEMA4B, PELI1, MGAT4A, ECH1, SLC29A1, BLTP3B, S100A9, SUV39H2, PRKAR2B, GSTA3, EML5, ACO1, CD276, CRISPLD1, AMIGO2, FYN, PDE4D, ZMPSTE24, NFXL1, KLF13, SEPTIN3, ARHGEF26, SLC28A2, EDF1, INPP4B, CHSY1, PTPRR, OSBPL6, NUF2, PPM1L, SYBU, CHRM5, RPS7, GPR141, GAPDH, ELOVL4, ROBO1, TTC39C, NT5E, LETMD1, PIM3, FAM110B, SERP2, TGIF2, LAIR2, SRGAP2C, RPL7L1, FNBP1, XPO6, TRIM9, HAPLN3, DCUN1D5, SIPA1L2, NBPF26, WDR74, RSL1D1, CCNYL1, CD55, PPM1G, PRKD3, RRM2, TMCO4, UBE2F, UBE2W, PDE6H, SMIM13, NDUFB9, DYNC2H1, YEATS2, ZDHHC13, ZFP42, EMC2, CCDC124, UGGT1, DLX4, PAG1, MCFD2, AK5, SMIM15, PLB1, CD200, TRIM55, GPRC5C, SNAI1, NBPF10, FN1, ZNF703, EPHB3, EIF4EBP1, TTR, BMP4, BRAF, MTSS1, RAB8B, KIFC3, SLC6A2, PCDH18, ANKRD50, MCAM, CCP110, ACP6, HAPLN1, PM20D2, DNAH14, KCNF1, SLC41A2, ATP1A1, TLN1, TYRO3, RXYLT1, POF1B, FAM174A, PCED1B, DLAT, DOCK11, GCNT1, TIPE1, SEPTIN11, TNNT1, FHIP1A, PCOLCE2, MMD, PNKD, ETV4, MORF4L2, SYNE1, SLC39A10, PHTF2, LHB, RAP1B, ST8SIA4, CSGALNACT1, RASSF8, RPL21, RBM24, MTSS2, KGD4, LIPG, KIF5B, DPPA2, COL21A1, POLG2, RAB3C, SMAD6, SLC25A15, PCP4L1, RHOBTB2, GPT2, PRXL2C, TCF7L1, TBPL1, SLC17A9, UTP20, HEY1, MRPL3, LCP1, ITGA1, GRK3, PPM1N, HLA-G, SNRPG, IGSF8, DPY19L2, TMOD1, ACVR2B, HEATR1, IFNAR2, ZC3HC1, DMAC1, BET1, TUBB6, LIMK1, USP3, CSH2, CCT5, FHOD3, GBP1, RPL27, GALNT2, RSL24D1, PTK2B, SEC63, PGM1, ZNF439, SDHB, CDK7, GNG11, SARNP, SFT2D2, OPRK1, PROS1, MILR1, SLCO4A1, SDK2, EIF2B2, TREM1, CNPY2, DPP10, CRISPLD2, MAP3K20, CBLB, PKDCC, MAGI1, SLC35B1, ALDH2, PID1, BAK1, TFPI, HTRA4, MUC4, MRPL55, SAMD5, UBE2J1, ATF3, LMO2, HUNK, GTF3C6, FAT2, IGSF9B, IL17RD, GPI, MAN1A2, MDN1, KMO, TIAM1, WNT7A, TMT1A, ELOVL6, SAT1, TM4SF1, PXYLP1, AURKB, B3GALNT1, CPED1, CRYBG3, ZNF814, CMKLR2, GNG4, APOL4, ERLIN1, GRK5, LRRC8B, MMP2, PGAM1, UBE2E3, PSD3, SLC16A12, RPL39L, SLN, GOLIM4, PCDH1, DIP2B, GPATCH11, MSTO1, MZT1, FLT4, TMEM38B, LCMT1, COL27A1, TMEM161A, STEAP4, KRTCAP2, SNRPF, ELMO1, FKBP14, ADAM19, CMTM8, RFK, SIM1, DEPDC7, MAMDC2, SLC39A6, RFLNB, KNSTRN, LHFPL6, DSEL, CEP170, LZTS1, NAV1, SAMTOR, TTC8, SSR1, TOMM40, AIF1L, CYB561, CLIC5, SLC6A15, PTRH2, GPRIN3, SLC25A19, TOGARAM2, PAQR3, MTF1, IL2RB, GRPEL2, LRRC8D, SIVA1, SPATS2, GBP4, TTC39B, FAM193B, GYG2, TAGLN2, RCN1, PDE4DIP, CYP26A1, CASP4, NR3C1, KLHL5, EHD3, ZNF850, ARSK, PTPN3, ACTR6, SLC4A7, TREML2, PIK3CB, FOSL2, SMAD3, ALG9, APBB1IP, SLC6A11, PHGDH, WWTR1, NOTCH2NLC, ID1, ALDH1B1, FDX1, ACACB, ARID5B, PTPN13, CLEC7A, ETV5, GTF2F2, FAM81A, MRPS33, KLF6, MAOA, MAST4, SLC39A14, CCNH, ERVW-1, SEC61G, NAT2, IGFL3, ADAM28, RPL22L1, COA1, SMG8, HS3ST1, SYT17, SERPINE2, LBH, NECTIN3, ZC3H13, PFDN4, SLC2A3, YBX1, MED30, TMEM41B, GEMIN6, CYSLTR2, FBL, GBP3, RNF157, GNPNAT1, CSGALNACT2, NUDCD1, ADGRA2, TCF7L2, HAPSTR1, SCD, CRABP1, DIO2, TOM1L2, ATG4C, TOMM40L, SEC62, ALDH3B2, GPR32, TEX14, SLC25A25, LGR4, ADAM12, AHCY, ATP13A2, CGA, AKAP1, CCR1, CD302, ELOVL5, NOC3L, GCM1, CD24, TET3, LRRC15, BTN3A2, SEM1, ADAMTS1, PPP2R5A, IVNS1ABP, FNDC3A, OTUD3, PDIA6, RPL37A, PCSK5, SPAG16, SLC39A8, AKAP19, PAQR8, CYTIP, EHBP1, KCTD12, PLEKHG6, ACAN, FRMPD1, RCN2, GBE1, CMC2, MGST1, INHBA, ACVRL1, PLXDC2, ERBB2, LVRN, MAGEF1, TLE6, SH2D1B, HLA-DOB, TUBA1C, TMEM74, SWAP70, E2F8, USP32, TCP11L1, CCDC134, MRPS31, RFPL4B, SLC36A4, SSR3, NUP155, EGR3, ARL17B, SRGAP2B, EAF1, AFAP1, DEPDC1B, TSPAN12, ATP11A, ING1, DNM1L, APBA1, MICB, MYBBP1A, MRPS24, GNAI1, CXCL14, MYEOV, CCDC68, MSMO1, TMED10, ST3GAL1, CBS, MAP7, GDA, INSL4, ZG16B, MAPK3, CALHM2, ADGRG6, NLN, OSBPL1A, NYAP1, COX6C, GCH1, HK2, ACSL4, PSRC1, ERGIC1, ATP2B1, CD53, ADAP2, FOS, DTWD1, NRBF2, LRRC32, TIMM21, FERMT2, MGAT5B, CHAC1, MTUS1, CMTM3, SARDH, MCTP2, FBXW7, FAM168A, FXR1, TCEAL4, MAP2K6, MPHOSPH6, ID3, NUP35, AXIN1, UGGT2, MEST, GBP2, HMGB1, NDRG1, NBPF14, CGB5, PHLDB2, DNAJC1, ANKHD1-EIF4EBP3, PTP4A2, MYC, EPO, MRPS27, LDHB, PHYHIP, USP31, CGB8, SERPINB12, PTEN, RLBP1, DLX6, IMPDH1, MSN, TLX3, LTBR, GMCL1, MAX, CHST3, TAP2, TET1, CSF2RB, KLC2, LOX, GART, CSH1, CORO6, BOLA3, LDLRAD3, LIPA, LAMA4, GSTCD, WIPF1, NUP93, HK1, YRDC, CYP1B1, PSG3, PALM3, NBPF19, PPP1R3B, NOP56, SDE2, PLIN2, AKIRIN2, SLC7A1, STIMATE, PLOD2, GNE, CDK17, XBP1, TMED7-TICAM2, PDE4B, EXOSC5, AADACL3, TPBG, RPL17, GSTA4, DNAJB11, PTMA, SERPINB6, PALM, RABGGTB, DNAJB9, UBALD2, MGAT1, ADAMTS20, LMAN1, YPEL2, LPAR3, WDR18, CARD16, HACL2, QRSL1, SRF, RLN2, CTH, PRLR, MRPL16, PPAT, NFIL3, GLRX, SYT12, NBPF20, DYRK2, ARL4A, RNF126, TFAP2B, MEPE, SLC41A1, SCRN1, MORN3, TECPR1, USP43, GLI3, STOM, PUM3, LIFR, ABCB1, SLC35F5, BCAR3, GMDS, SGK2, UGDH, PPIA, ST6GAL1, MTAP, SLC30A5, SPATA13, ARL17A, MLLT3, ITPRIP, ANKRD33, CGB7, GTPBP4, HOMER1, CD9, C8orf88, SYDE1, POPDC1, ANGPT4, ATOSB, BPNT2, RNF145, PDLIM5, VGLL3, E2F3, KIF12, HINT1, IPO7, TLE2, RPN1, SELENOS, SCAMP1, DDIT4L, ALK, CDC42SE2, ITGBL1, DNHD1, ATAD1, HSPA5, ZNF200, SERPINB4, SRPRB, EFNA1, NOTCH2NLA, ODF2L, HEYL, ERO1A, TICRR, RUVBL1, TGIF1, MAD2L1, SLC35F2, SLC8A3, CYP51A1, C6orf141, ERN1, SLTM, FAM234B, TRPV2, MTHFD1L, PDGFRL, CYS1, MYLK, KLHL8, HOPX, NOTCH2, FOXJ3, BEND3, LEP, ARHGAP31, GNB4, MTDH, IL1RAP, IL10RB, CTTNBP2, RAP2A, DUSP4, PFKFB3, UBE2T, ZCCHC2, KIFAP3, MYCN, SVEP1, MTCL2, NUCB2, PIGK, MRPL21, MYLK3, PELP1, KIF2A, B4GALT4, UQCRHL, SMARCA2, QSOX1, ABCA12, SHPK, CMSS1, DPPA3, ASCL2, GAL, SKIL, FER, MANF, RPS23, TMEM134, CDIN1, NFYB, NDUFAF2, PLCD4, CDH5, TBC1D1, ANTXR2, JAM3, PGF

Column: pnas.2311372120.sd05.xlsx-DLX3_ST-Gene_Symbol
Caption: Dataset S05 (XLSX)  Click here for additional data file
Genes (413): ATP8B1, LOC728743, PHLDB2, CGA, PHF2, GPR68, CECR2, ZNF578, VPS13D, RSL1D1, HK2, HK1, MTHFD1L, BAZ2B, PTEN, NEK7, NOTCH2NLA, TTC39C, ANXA4, HAPLN1, FAM50B, NPAT, COX18, C17orf75, OSBPL6, RAB39A, C1GALT1, FAM107B, WLS, KCNF1, EPS8, SPCS1, FGD4, MTSS1, CASP4, FHOD3, PTHLH, VTCN1, ZBTB8B, MRPS27, CLIC5, PAPSS2, LHB, ID1, EXOC6, TGFB3, ZNF292, TREM1, SPG21, FAM174A, PRKD3, ADGRF1, TOX, CD55, DDIT4L, BLTP2, ACAN, SOS2, SRGAP2, GPR107, EXT1, SLC16A7, SPDYE10, FAM241A, CD9, PDZD8, ACBD6, CPSF6, SELENOP, PSG1, TUSC3, FGF2, ZC3H15, ARLN, MRPS5, ZBED5, ID3, ETV5, NENF, COL9A2, CRIPT, ZNF420, WWC1, PCBD1, INPP4B, UBE2E3, IFNAR1, SDC1, NF2, RPS6KA5, APOL4, ARHGAP35, HTR1D, LTBP2, CNTF, SVEP1, PTPN13, PDE3B, GAREM1, TRAM2, MRPS33, PAG1, MAGI1, RSAD2, MGME1, GMCL1, TYRO3, MCFD2, SLC44A1, ACVR2B, STRC, INTS13, KLLN, NAGK, SEPTIN3, FAM3C, LNX1, CEP128, BCL2, PLXNA1, TRIM9, NT5E, BRAF, SCAP, PSG9, DPY19L2, ADGRG6, TIGD2, ZC3HC1, IL7R, ICA1, CGB3, PRKDC, SLC7A1, DHRS9, AP2S1, FAM168A, CHSY1, TTR, PLXDC2, RNF125, PDE4DIP, LAIR2, TBPL1, PGCKA1, TCHHL1, PITPNB, CLCN6, MTUS1, FAM234B, SLC25A19, ITGBL1, ZNF83, NOPCHAP1, CKMT1B, FNBP1, COMMD1, MB21D2, ANK3, CDK19, RPS29, CD24, CLIP4, ALDH1B1, LIFR, PRLR, SESTD1, MYLK, MRPS23, TANC1, MAP3K8, LATS1, CACUL1, CHST11, SLC6A2, TTC7B, TBC1D1, GNAI1, DTWD1, RLBP1, ATIC, BEND3, LRATD2, UBE2T, PACS1, ARHGEF3, SLTM, NOTCH2, ETV3, DST, ENTPD1, NCOA2, OXA1L, GNG11, BCAR3, ADAMTS3, PKIG, NFIL3, RPIA, MMD, YPEL2, CKMT1A, SIK3, CYP2C18, ADAM12, FLVCR2, PHLDA1, STEAP4, ZDHHC14, LMAN1, OPTC, RIOX2, RBM24, NR2C1, STARD8, CMC2, SLC25A35, NIBAN1, QRSL1, TRIT1, SLC35F2, INPP4A, TIMP4, GALNT2, PCDH1, ABCA12, ARHGAP26, GSTA4, PTPN3, MICU2, USP15, NRP2, ECT2, C1orf21, REEP5, AKAP19, SLC22A23, SLC2A12, CD274, PSG8, ERVW-1, GNPNAT1, SLC27A2, ATP5MC1, PHTF2, HACL2, NUP93, FLNB, RAI14, WDR53, DNAH11, FGF20, HNRNPA0, ZNF398, FER1L5, SIVA1, PID1, SECISBP2L, PDK1, NCK1, ARL6IP5, OSER1, PPM1N, TNFRSF11A, NRBF2, SIAH1, SLC35B4, PPFIBP1, THUMPD2, VGLL3, NOC3L, DUSP4, PLSCR4, ADAM19, ACO1, PELP1, PHLPP1, FZD1, BET1, RAP2A, NRXN3, NPNT, XRCC2, CGB7, OPHN1, SERPINB2, EXPH5, PTCD2, KMO, CSGALNACT1, DNAJC1, ABCG2, WDFY2, CGB5, ACACA, ZBTB18, RPRD1A, XPA, PSG4, ECH1, INSL4, SELENOS, PAM, TLCD5, ARL4A, CSNK1G3, OTUB2, LYSMD3, RFK, PARD3, PXYLP1, CASK, RMND1, LRPPRC, FAM13A, METTL4, MRPL48, ARHGAP17, MRPL15, SPATA13, SLC25A26, KLHL42, MTNR1B, SEC62, MXD3, GCLC, APP, RDX, TBX20, S100A9, SHANK2, EIF3D, UBE2V2, TPBG, PLB1, ITGA1, PSG6, DAPK1, CYP2J2, TREML2, MAP3K20, AP3M2, MAOA, ATG4C, CCDC6, EBNA1BP2, AUH, DYRK2, MAN1C1, MAP7, SPRY2, CANT1, G3BP2, CAP2, RIOK1, SERPINB12, TBC1D8, TFPI2, IVNS1ABP, PLIN2, VPS35L, RICTOR, CYSLTR2, GTPBP4, UBALD2, DENND4A, CSH2, HEY1, CGB8, DUSP16, GATB, LGALS13, KLHL8, CTNNBL1, PAIP2B, LSM3, ZKSCAN2, ZDHHC3, SORBS2, PRUNE2, BAG4, RPS6KC1, HLF, SLC39A10, WDR75, PPP1R15B, DDX10, COLQ, ARID5B, MAN1A2, ST3GAL1, GSTA3, NIPSNAP1, AKR1B1, GRAMD1B, CYP1B1, METTL6, PLA2G4A, TSEN15, PPM1H, FNDC3A, GPI, CHST12, AHCY, TLR5, FDX1, PSG3, PTPRR, PREX1, RAP1B, LRRC8D, UGCG, NPFFR2

Column: pnas.2311372120.sd05.xlsx-GCM1_EVT-Gene_Symbol
Caption: Dataset S05 (XLSX)  Click here for additional data file
Genes (1168): DLX4, DLX6, PLXDC2, MGAT5B, SEPTIN3, CALU, MYC, KIF21A, ASIC1, PPID, TAP2, SEPTIN9, TLN1, MAST4, FAM110B, MDN1, SYNJ1, LGALS13, COL27A1, AFAP1, TSPAN9, CYS1, MRPL33, RPN1, OVOL1, COL15A1, CCNQ, HSPB1, SLC35F5, CYP11A1, MGAT1, ANGPT2, LMAN1, RICTOR, CGB3, TVP23B, KRTCAP2, LRRC8B, AMZ1, TM4SF1, MTMR2, ASNS, CHST11, CMKLR2, IL1RAP, TMED2, SLC12A8, CREB3L1, ZDHHC13, DLST, RASSF8, MICALL2, SLC2A11, BCOR, CAV1, TCL1B, CCNYL1, CSH2, CPEB4, LOX, TBX3, ADAMTS4, MILR1, CKAP4, BEND3, SLC49A3, NREP, PKDCC, HERPUD1, RPS6KC1, ATOSB, N4BP3, LRRC3, GALNT2, ADAP2, TSPAN14, CSGALNACT1, UBAP1, PTPRE, ZBTB2, HIGD1A, LGALSL, DENND4A, QKI, DDIT4L, AP5B1, PREP, RLBP1, MAPK9, FHOD3, PRKAR2B, CFAP74, LONRF1, TBC1D10A, SLC25A15, GAPDH, SERINC2, GADD45B, AMPD3, FERMT2, GSTA3, SEC63, BCAR1, CST1, MGAT4A, COXFA4L3, CYTH3, PIK3C2B, SERPING1, FGFR3, HS3ST1, HLF, SIAH1, GPR78, RRM2, PSG3, ZNF703, TRAF3IP2, ARL4A, RYBP, HACL2, CYTIP, RTN3, FBLIM1, TIPARP, S100A9, C8orf88, DAGLB, CSNK2A2, RALB, GPC1, ING1, XRCC2, CPM, AK4, THEM5, ARL5A, TRIB3, COL9A3, CCR7, PHKG2, GOLGA5, TCEAL4, SKIL, CRISPLD1, RELT, MYCN, SLC43A2, SLF1, HK2, OAF, SRGAP2, SRPRB, CEP128, QSOX1, RABAC1, BET1, TLE5, MTF1, CEBPB, STYX, RAP1GAP, IGFL3, DBNL, LIMCH1, TRIB1, SWAP70, SEC61G, SLC39A14, ATG10, SRGAP2C, TUBB6, MFSD2A, AFF1, NCK1, KRTAP17-1, CDKN1C, DIXDC1, LVRN, RNF25, REM2, SHMT1, SLC2A12, DVL1, UBE2T, BRAF, RCOR2, LNX2, ABCB1, PCOLCE2, FBRSL1, EPN2, FHDC1, STT3B, NUCB2, PLTP, GRK3, ZCCHC2, ESRRG, KCTD12, NR4A3, CAPN6, GNE, KNSTRN, PHLDA2, FDX1, VASP, NBPF12, PTP4A2, PTPRR, RBM24, ADM, OSTC, CBLB, EIF4EBP1, DIO2, SLC6A2, ISL1, SPRY3, KPNA4, PTPN21, ZNF277, CPED1, SECISBP2L, SDHB, LRIG3, MED12L, BZW2, RUNX1, CASZ1, ZNF570, PLCD4, LRRC8D, CDYL, GMDS, TNS3, BNIP3, UGGT1, INSL4, IL17C, BPGM, SGK2, QTMAN, LYPD3, TFAP2A, USP31, NRP1, DTWD1, FGD6, SEC24D, IFNAR2, LIFR, CDC42SE2, ADAMTS20, CDK19, TBX20, LARP1B, GTPBP4, SLC7A1, PSG9, THAP3, SPDYA, DEPDC1B, UQCC5, NDUFAF2, CMAS, AKT1, PRPS1, FST, RAP1B, NDUFB9, TNFRSF8, CDK7, PLAT, EPO, ANKRD33, MAMDC2, COL4A2, KLHL15, OGFRL1, PRKD3, SLC29A1, RAB3C, SPDYC, LRRC32, PFDN2, LHB, CLPTM1L, OSTF1, KIF3C, NANS, ABHD17C, WDR74, CAMTA1, ACSL4, SLC8A3, IL21R, AMIGO2, C2orf72, SYT12, SLC39A8, GART, GSE1, CYYR1, TOM1L2, ANKFN1, KLHL5, JMJD6, PTDSS1, RAB8B, RPL22L1, ATP1A1, COBLL1, SYT17, SFRP1, DPAGT1, CRELD2, SPMIP8, SRRM3, INHBA, RNF145, ST3GAL1, FURIN, PFKFB4, TMC6, ERN1, NRIP1, DCUN1D5, UAP1, LTN1, WNT7A, SERPINB4, TBL2, USP3, PAK1, DPPA3, CCR1, CYB5R2, TEX14, ALPL, SDK2, GJA5, PDE6H, EIF2S2, PALM, ENPP1, EAF1, ARHGAP31, KLF13, LDHD, IER3IP1, MAN1A2, PADI1, SLC49A4, SLC30A5, RAB24, CCDC71L, PDCD1LG2, POLR2F, CYB561, CASP4, MAP3K4, TES, CERS5, AMD1, TEX30, GPCPD1, USP32, CFAP107, HACD1, CSH1, PUM3, PLIN2, FICD, MPHOSPH6, DUSP4, PAPPA, FAT2, ASPNAT, GNG4, HOPX, NTN1, SORL1, TMEM200A, HEATR1, NFYB, PIM1, MFSD12, RPS6KA5, LAIR2, DENND2D, PIPOX, USO1, MFSD1, SUSD2, ERBB2, SLC4A7, NBPF20, HSD17B4, E2F8, ID3, HCN2, TMEM41B, FBXW7, FOS, GCNT1, MISP3, TACR3, HCFC2, MAP3K8, RHOB, DIP2B, CCDC80, TGFB1, EOGT, SGCB, TMEM38B, WWTR1, CD274, SESTD1, YY1AP1, RFPL4B, TNNI2, PGBD1, SPHK1, SLC38A9, ARID3A, STOM, PHYHIP, BCL6, SEPTIN14, ISM2, POLR2K, DRC10, FARSA, GATA2, MAP1B, LDHB, RNF2, DEPDC7, TBX1, CYCS, APOBEC2, NBPF14, YRDC, WFS1, SLC28A2, STARD8, SUZ12, RCN1, TET3, TANC1, APOBR, SEPTIN11, ENG, SLC6A15, STRAP, HPCAL1, SDC1, SMAD3, SLC27A1, MOB3A, CREM, ACTR6, LCMT1, CHRNA5, LGALS3, PLAC8, TBC1D1, NFKB2, ZMPSTE24, KLF10, TET1, FGFRL1, ZBTB7B, FBXL18, ID4, EMC2, SLC17A9, EHD3, PCDH1, CCNE1, GPR146, EXPH5, SPRY2, TMEM219, EGR3, MMP2, HMOX1, DESI2, KRT23, SUV39H1, ITCH, KCNE3, PDLIM5, WNK2, PTRH2, FRZB, GDE1, GABPB1, AADACL3, MPP3, HK1, EVA1B, MTSS1, KGD4, CGB8, IER3, PID1, TTC39C, CYP39A1, RAP2C, POPDC1, HSPA12A, EIF4G1, UBE2W, SLC6A9, TMEM39A, CPXM1, ADAM8, TCHHL1, IL10RB, ZNF341, GTF3C6, VSIR, FOXJ3, CD276, PTPRS, CSRNP1, ALX4, CD302, IWS1, EFR3B, ZNF845, NIM1K, PGF, IRAG1, PFDN4, SEC24A, CXXC5, CLMB, LGMN, PEX13, CRABP1, SLC10A7, ADGRA2, PLK2, OTUD3, DIMT1, COL5A1, MRGBP, CYRIA, DOT1L, ATP13A2, STAM2, C18orf54, DERL2, GPR68, TMED10, ASCL2, CGA, HEY1, DHRS9, NMNAT2, SERINC5, GSTA4, BNIP2, SLC39A10, TNFAIP3, SYNE3, DNAJB9, MED13, TRIL, RHEBL1, B3GNT7, REPS2, FYN, SERPINB6, LSM10, EDF1, ALDH1B1, CASTOR1, SLC16A12, ITGA1, BOLA3, KCNF1, RHOU, MEGF9, NRBF2, RAI14, KIFAP3, RELL2, LMO2, DSEL, SUB1, CLEC7A, SIM1, ERVW-1, IMPA2, SULT1A1, RALBP1, ACVRL1, DACT2, RAP2A, COL21A1, TUBA1C, DCTN6, PYROXD1, NFIL3, SERPINE2, ARHGEF16, SAMD5, NOAZFP, RNASEH2C, GFPT2, DYRK2, SARDH, ZNF292, SORBS1, CDK17, ALDH3B2, KAZN, LAMA4, PFKFB3, CSF2RB, TRAF3, FN1, SRPX, PALM3, TRIM55, OSBPL6, ABLIM2, DYNC2H1, MREG, FUT1, NECTIN3, GBP4, IRF8, ATOSA, KCTD17, TPP2, HPSE, PAG1, ICOSLG, CYP1B1, TPGS2, WNT10B, ERGIC1, KYNU, WDR18, NT5E, USP43, TSLIG3A, ALDOA, LIMK1, FRMPD1, TNFRSF11A, ODF2L, ANO10, NTMT1, TPBG, NCOR2, C5AR1, ARHGAP17, PSG6, MRGPRX1, DYNC2I1, CKMT1B, SMIM43, TBL1XR1, PLOD3, PSMB8, SLC41A1, MTSS2, TSPAN12, PITPNM2, SLC1A5, TIPE1, FAM81A, MAN1C1, ANG, ELL2, PRRT1B, SSR3, AIF1L, FANCE, SNAI1, FCRLB, EIF3C, PEDS1, THOP1, ZNF841, KCNS3, DUSP7, DNAJC3, PIGH, ELMO1, KIF2A, STIMATE, LYN, CTTNBP2, ELOVL4, TFPI, DYSF, TLK1, SAT1, SLC4A2, GPATCH11, XBP1, SLC25A24, POLG2, OSER1, SEL1L3, INSL6, GNPNAT1, SPDEF, MIDN, ABTB1, SPNS2, HLA-G, AXIN1, PIM3, SERPINB9, SLC7A11, TULP1, HAPSTR1, CD55, TMEM74, PIK3CB, ZDBF2, NPM3, FAM131A, SLC16A4, ZC2HC1C, PDE4B, ACACB, COX17, MMAA, PDGFB, PCDH10, SLCO4A1, CCDC134, HLA-C, KIF12, RIPOR2, CEP85, GADD45G, PPP1R15B, CSGALNACT2, NXPH3, POF1B, MFAP2, TRPV2, IER5, ADAM19, CLN5, MLLT3, SERPINB1, PPP2R5A, PTEN, ATP1B1, MCAM, AKAP19, INPP5B, WIPF1, MMP15, GRAMD2B, HAUS7, DOCK11, OLFML2A, KIF5A, KMT2C, CKMT1A, MORF4L2, TMEM135, ZBTB10, INO80C, ADAM12, PHLPP1, XPO6, SCARB1, ST8SIA4, SLC5A11, PADI2, GCH1, IGSF8, SERPINB12, ATP2B1, CHRM5, UBALD2, STK17B, TBPL1, SDCBP, ST6GAL1, MYO19, RSL1D1, USB1, COL4A1, PCSK5, ACP6, FLT1, IGSF5, ANKRD50, ERVV-1, ZG16B, PLEKHG6, EXOSC5, ATP6V1B1, RDX, CCND1, GPNMB, HAPLN3, FADS3, ALG9, CD200, TLE6, NDRG1, PTMA, RILPL1, ATP1B3, LCP1, CBFA2T3, SH2B3, TIMP4, GFOD1, ADAM9, EBI3, TREML2, SPRED1, PPM1N, RUBCN, CMTM3, SLC16A3, PDE4D, LHFPL6, RAC3, ANXA4, CRISPLD2, CALHM2, IGFBP2, LRRC15, MYO10, UCK2, ARHGAP24, KIFC3, RAP1GDS1, NOS2, FBXO32, GPRIN3, GNAL, CXCR4, SLC35B1, MN1, PHLDB2, SLC19A1, PTPN12, SLC41A2, FKBP2, COLGALT1, SLC25A19, EPOP, TDRD3, SLC25A22, UBE2Q2, KCTD3, FGFR4, LIG3, PPM1L, CARD16, B4GALT3, PGM1, RPS19BP1, CAV2, SOWAHD, SASH1, SPIRE1, ZNF567, NCOA4, CTSL, TECPR1, LIPA, MSTO1, GGCX, STBD1, FNDC3A, IGSF9B, MTHFD2, PCDH18, VGLL3, CHST7, PELO, MOCOS, AKIRIN2, ANTXR2, CCDC187, OTUD6B, ANXA5, GPR141, CGB5, HES2, LNPEP, GRB2, XAGE3, GRK5, EXOC1, GSK3B, ETV4, RLF, FAM162B, MAGI1, BLTP2, MGAT3, PCED1B, PELI1, AKR1B1, SYNGR1, PLB1, NTAQ1, ACVR1, ARL6IP5, SEM1, ITPRIP, EVA1A, SHANK2, DNAJC15, CREB3L2, POMP, PLOD2, CLK3, GPC4, MYO18B, BHLHE41, CHAC1, RHOF, GMEB2, DUSP5, RUMY1, DOCK5, CCSAP, GTF2F2, HES1, TRIM9, PHYHIPL, IER5L, RNF157, CPZ, CYP26A1, RRBP1, ALDH1L2, SLC13A4, TREM1, IL27, DNAJB11, ST6GALNAC4, GPR160, GORASP2, EIF1, MYLK3, SKIDA1, RAB11FIP5, DBI, STK10, SPATA13, ZNF778, EFHD2, HSPA5, PCTP, CCDC124, MEPE, PDLIM2, PROS1, MAP7D3, FOSL2, PDCD2L, TMEM134, SLC25A25, SPCS3, HTRA4, PNKD, PTK2B, CCND3, KIAA1671, KLF6, EPS8L1, PGCKA1, TNIP2, EIF2B2, PKIG, FNBP1, HSD17B11, UTP6, ATG4C, PECAM1, ANGPT4, EIF2AK3, TICRR, TIAM1, SEC62, EGF, MSMO1, FAM78A, CD63, PSG4, CDH5, ST7, HEG1, SAMTOR, GRPEL2, GPR32, ALK, WNT3A, AXIN2, SQLE, BCAR3, TSC22D3, HEATR5B, ADAMTS1, MMD, SYDE1, GCN1, SH2B2, ALDH2, SIDT2, TAGLN2, SVEP1, TTC7B, GRAP, PTPN3, ADGRG6, ATF3, MANF, ADCY7, MGAT5, SLTM, RAB30, PLEKHA5, IL1R1, NAV1, ACAN, FLT4, EPHB3, C1GALT1, NYAP1, SSR1, PRKCZ, KISS1, MAOA, NBPF10, TLE3, RIT2, DNAJC10, BEAN1, IQSEC1, TANC2, LY6D, ARHGAP45, TRIQK, EFNA3, CHSY1, NR4A1, BMP4, LDLR, LRRC8C, MYEOV, EGR1, GAL, BHLHE40, RBM38, ZNF432, ALOX15B, LEP, PDE4A, AKR1A1, IVNS1ABP, LRP8, GNG11, CCDC88A, SLC25A51, ARHGAP42, SMIM13, HEYL, GTPBP2, SUV39H2, LZTS1, CHMP1B, AJAP1, FOXO6, NEURL1, SHROOM4, GLI3, KIF13A, JAM3, SEMA4B, HINT1, ADAMTS3, SMAD7, FSTL3, SH3RF1, ARHGEF2, KDM7A, MAFA, CORO6, TMEM209, AK5, FAM120AOS, DLX5, RBMS2, BTBD10, DHRS2, RELL1, SGK1, ETV5, MAPRE3, DNM1L, RIPK2, ITGA5, DPY19L2, TMCO4, ZNF143, FAM151B, NGFR, PXDC1, PRKAG2, ESRRA, NCKAP5L, DNAH14, KLLN, GPT2, PGM3, KHK, CTSC, GAN, CDK8, PRDM5, TRAPPC11, CGB7, MCTS1, NDUFA12, RSL24D1, EXO1, IER2, TMOD1, DENND2A, UXS1, IL2RB, TSC22D1, SRP19, SLC26A1, KLHL8, NRBP1, GLRX, TIMM8A, SMAD6, TEAD3, ERBB3, PLPPR3, SPIRE2, CLIC5, REEP1, EFNA1, MRPS31, B3GALNT1, CLEC1A, INSIG1, S100P, HEXIM1, ZNF600, MUC4
